Gene lists read by software from the paper's tables and supplementary files (Rummagene). Names were converted to human gene symbols, whatever the organism studied; row order is not kept.

Genes (6): B2M, BCL2, EGFR, SRY, VEGFA, BAX
Column: JCMM-29-e70569.nxml-TABLE_1-Gene

Paper: PMC12069013
